Paper: PMC12434755 (part 1 of 2)
Gene lists read by software from the paper's tables and supplementary files (Rummagene). Names were converted to human gene symbols, whatever the organism studied; row order is not kept.

Column: bmjgast-12-1.nxml-Table_1-Gene
Genes (22): ABCB1 CYP7A1 DMC1 FADS2 FUT2 FUT6 GATA4 GCKR HNF1A HNF4A JMJD1C LITAF LRBA MARCHF8 MYPOP RAC1 SERPINA1 SHROOM3 SLC10A2 SULT2A1 TM4SF4 TTC39B

Column: bmjgast-12-1-s003.pdf-0-Gene
Genes (17): ABCB1 CYP7A1 FADS2 FUT6 GATA4 GCKR HNF1A JMJD1C LITAF LRBA MARCHF8 RAC1 SERPINA1 SHROOM3 SLC10A2 TM4SF4 TTC39B

Column: bmjgast-12-1-s004.xlsx-SM2_FUMA_genes-Supplementary_material_2_Prioritized_genes_determined_by_FUMA
Genes (68): ABCB1 ABCB4 ABCG5 ABCG8 ANKRD54 APOBEC3A BAIAP2L2 CAMKMT CBX7 CBY1 COMMD2 CSNK1E CYP7A1 DAGLB DDX17 DYNC2LI1 EIF3L FADS1 FADS2 FADS3 FEN1 FOXA3 FUT1 FUT2 GATA4 GCKR GTPBP1 HNF4A IRF2BP1 IZUMO1 JMJD1C JOSD1 KDELR3 LRBA LRPPRC MAMSTR MARCHF8 MYPOP MYRF NEIL2 NRBF2 NSMAF PREPL RAC1 RASIP1 REEP3 SDCBP SLC16A8 SUN2 SYMPK TAB1 TM4SF18 TM4SF4 TMEM258 TOMM22 TRPM8 TSC22D2 TTC39B UBXN2B UGT1A1 UGT1A10 UGT1A4 UGT1A6 UGT1A7 UGT1A9 USP40 WWTR1 ZFAND4

Column: bmjgast-12-1-s004.xlsx-SM2_FUMA_genes-Unnamed_1
Genes (69): ABCB1 ABCB4 ABCG5 ABCG8 ANKRD54 APOBEC3A BAIAP2L2 CAMKMT CBX7 CBY1 COMMD2 CSNK1E CYP7A1 DAGLB DDX17 DYNC2LI1 EIF3L FADS1 FADS2 FADS3 FEN1 FOXA3 FUT1 FUT2 GATA4 GCKR GTPBP1 HNF4A IRF2BP1 IZUMO1 JMJD1C JOSD1 KDELR3 LRBA LRPPRC MAMSTR MYPOP MYRF NEIL2 NRBF2 NSMAF PREPL RAC1 RASIP1 REEP3 SDCBP SLC16A8 SUN2 SYMPK TAB1 TM4SF18 TM4SF4 TMEM258 TOMM22 TRPM8 TSC22D2 TTC39B UBXN2B UGT1A10 UGT1A3 UGT1A4 UGT1A5 UGT1A6 UGT1A7 UGT1A8 UGT1A9 USP40 WWTR1 ZFAND4

Column: bmjgast-12-1-s004.xlsx-SM2_FUMA_genes-Unnamed_8
Genes (70): ABCB1 ABCB4 ABCG5 ABCG8 ANKRD54 APOBEC3A BAIAP2L2 CAMKMT CBX7 CBY1 COMMD2 CSNK1E CYP7A1 DAGLB DDX17 DYNC2LI1 EIF3L FADS1 FADS2 FADS3 FEN1 FNDC3A FOXA3 FUT1 FUT2 GATA4 GCKR GTPBP1 HNF4A IRF2BP1 IZUMO1 JMJD1C JOSD1 KDELR3 LRBA LRPPRC MAMSTR MYPOP MYRF NEIL2 NRBF2 NSMAF PREPL RAC1 RASIP1 REEP3 SDCBP SLC16A8 SUN2 SYMPK TAB1 TM4SF18 TM4SF4 TMEM258 TOMM22 TRPM8 TSC22D2 TTC39B UBXN2B UGT1A10 UGT1A3 UGT1A4 UGT1A5 UGT1A6 UGT1A7 UGT1A8 UGT1A9 USP40 WWTR1 ZFAND4

Column: bmjgast-12-1-s004.xlsx-SM3_FUMA_candidateGenes_ANNOVAR-Unnamed_1
Genes (106): ABCB1 ABCB4 ABCG5 ABCG8 ADAM22 ALOX5 BSPH1 C12orf43 CAMKMT CBY1 CROT CRX CTSB CYP7A1 DAGLB DCLK2 DDX17 DEFB136 DLD DMC1 DMPK DMTF1 DMWD DUS3L DYNC2LI1 ELAPOR2 FADS1 FADS2 FAM220A FAM227A FBXO46 FDFT1 FEN1 FGF21 FITM2 FOXA3 FUT1 FUT2 FUT3 FUT6 GATA4 GCKR GMDS GTPBP1 HNF1A HNF4A IRF2BP1 IZUMO1 JMJD1C JOSD1 KDELR3 LITAF LOC400499 LRBA LRPPRC MAMSTR MARCHF8 MEIOSIN MROH2A MYPOP MYRF NANOS2 NEIL2 NRBF2 NRTN NSMAF OASL OR13A1 PLEKHH2 PREPL QPCTL R3HDML RAC1 RASIP1 REEP3 RSPH6A RUNDC3B SACK1E SDCBP SERPINA1 SERPINA2 SHROOM3 SIX5 SLC10A2 SNX17 SULT2A1 SULT2B1 SUN2 SYMPK THADA TM4SF4 TMEM243 TMEM258 TOMM22 TPRX2 TTC39B UBXN2B UGT1A1 UGT1A10 UGT1A4 UGT1A6 UGT1A7 UGT1A8 UGT1A9 WWTR1 ZFAND4

Column: bmjgast-12-1-s004.xlsx-SM3_FUMA_candidateGenes_ANNOVAR-Unnamed_6
Genes (106): ABCB1 ABCB4 ABCG5 ABCG8 ADAM22 ALOX5 BSPH1 C12orf43 CAMKMT CBY1 CROT CRX CTSB CYP7A1 DAGLB DCLK2 DDX17 DEFB136 DLD DMC1 DMPK DMTF1 DMWD DUS3L DYNC2LI1 ELAPOR2 FADS1 FADS2 FAM220A FAM227A FBXO46 FDFT1 FEN1 FGF21 FITM2 FOXA3 FUT1 FUT2 FUT3 FUT6 GATA4 GCKR GMDS GSE1 GTPBP1 HNF1A HNF4A IRF2BP1 IZUMO1 JMJD1C JOSD1 KDELR3 LITAF LRBA LRPPRC MAMSTR MROH2A MYPOP MYRF NANOS2 NEIL2 NRBF2 NRTN NSMAF OASL OR13A1 PLEKHH2 PREPL QPCTL R3HDML RAC1 RASIP1 REEP3 RSPH6A RUNDC3B SACK1E SDCBP SERPINA1 SERPINA2 SHROOM3 SIX5 SLC10A2 SNX17 SULT2A1 SULT2B1 SUN2 SYMPK THADA TM4SF4 TMEM243 TMEM258 TOMM22 TPRX2 TTC39B UBXN2B UGT1A1 UGT1A10 UGT1A3 UGT1A4 UGT1A5 UGT1A6 UGT1A7 UGT1A8 UGT1A9 WWTR1 ZFAND4

Column: bmjgast-12-1-s004.xlsx-SM6_FUMA_GTEx_log2TPM-Supplementary_material_6_Gene_expression_profiles_log2TPM_in_GTEx_across_different_tissues
Genes (62): ABCB1 ABCB4 ABCG5 ABCG8 ANKRD54 C12orf43 CBX7 CBY1 CSNK1E CYP7A1 DAGLB DDX17 DMTF1 DYNC2LI1 EIF3L FADS1 FADS2 FADS3 FEN1 FOXA3 FUT1 FUT2 GATA4 GCKR GTPBP1 HNF1A HNF4A IRF2BP1 IZUMO1 JMJD1C JOSD1 KDELR3 LRBA LRPPRC MAMSTR MARCHF8 MYPOP MYRF NEIL2 NRBF2 NSMAF RAC1 RASIP1 REEP3 SDCBP SERPINA1 SUN2 SYMPK TAB1 TM4SF4 TMEM258 TOMM22 TTC39B UBXN2B UGT1A1 UGT1A10 UGT1A4 UGT1A6 UGT1A7 UGT1A9 WWTR1 ZFAND4

Column: bmjgast-12-1-s004.xlsx-SM6_FUMA_GTEx_log2TPM-Unnamed_1
Genes (63): ABCB1 ABCB4 ABCG5 ABCG8 ANKRD54 C12orf43 CBX7 CBY1 CSNK1E CYP7A1 DAGLB DDX17 DMTF1 DYNC2LI1 EIF3L FADS1 FADS2 FADS3 FEN1 FOXA3 FUT1 FUT2 GATA4 GCKR GTPBP1 HNF1A HNF4A IRF2BP1 IZUMO1 JMJD1C JOSD1 KDELR3 LRBA LRPPRC MAMSTR MYPOP MYRF NEIL2 NRBF2 NSMAF RAC1 RASIP1 REEP3 SDCBP SERPINA1 SUN2 SYMPK TAB1 TM4SF4 TMEM258 TOMM22 TTC39B UBXN2B UGT1A10 UGT1A3 UGT1A4 UGT1A5 UGT1A6 UGT1A7 UGT1A8 UGT1A9 WWTR1 ZFAND4

Column: bmjgast-12-1-s004.xlsx-SM10_eQTL_Colocalization-Supplementary_material_10_Colocalization_analyses_of_GD_GWAS_meta_and_pan-tissue_eQTL_from_GTEx
Genes (64): ABCB1 ABCB4 ABCG5 ABCG8 ANKRD54 C12orf43 CBX7 CBY1 CSNK1E CYP7A1 DAGLB DDX17 DMTF1 DYNC2LI1 EIF3L FADS1 FADS2 FADS3 FEN1 FOXA3 FUT1 FUT2 GATA4 GCKR GTPBP1 HNF1A HNF4A IRF2BP1 IZUMO1 JMJD1C JOSD1 KDELR3 LRBA LRPPRC MAMSTR MARCHF8 MYPOP MYRF NEIL2 NRBF2 NSMAF RAC1 RASIP1 REEP3 SDCBP SERPINA1 SUN2 SYMPK TAB1 TM4SF4 TMEM258 TOMM22 TTC39B UBXN2B UGT1A10 UGT1A3 UGT1A4 UGT1A5 UGT1A6 UGT1A7 UGT1A8 UGT1A9 WWTR1 ZFAND4

Column: bmjgast-12-1-s004.xlsx-SM26_ppp_SMR_cardiometabolic-Supplementary_material_26_UKB-PPP_proteome-wide_SMR_results_proteins_within_Cardiometabolic_category
Genes (487): AAMDC ACADSB ACAN ACOX1 ACP5 ACTA2 ACY1 ACY3 ADA2 ADAM15 ADAMTS13 ADAMTS16 ADAMTSL2 ADAMTSL4 ADAMTSL5 ADGRE5 ADH4 AGXT AHCY AHNAK AHNAK2 AIF1L ALCAM AMY2A AMY2B ANG ANGPTL1 ANGPTL3 ANPEP ANXA2 ANXA4 AOC3 APOBR ARB2A ARL2BP ART3 ASAH1 ASPN ASRGL1 AXL AZU1 B3GNT7 BCAT1 BGLAP BLMH BMP6 BOC BOLA2B BPIFA2 BPIFB1 BPIFB2 C1QTNF1 CA1 CA13 CA3 CA4 CA5A CANT1 CASP3 CBLIF CBS CCDC80 CCL14 CCL15 CCL16 CCL18 CCL27 CCL5 CCN3 CD14 CD163 CD2 CD209 CD248 CD2AP CD46 CD55 CD59 CD80 CDA CDH17 CDH2 CDH5 CDH6 CDHR5 CEACAM6 CEACAM8 CEBPB CELA2A CELA3A CEP112 CEP43 CES1 CGREF1 CHGA CHI3L1 CHIT1 CHL1 CHMP6 CHRDL2 CILP CLEC1A CLEC4M CLEC5A CLUL1 CNDP1 CNP CNTN1 COCH COL15A1 COL18A1 COL2A1 COL4A1 COMMD1 COMP COMT COQ7 CPA1 CPB1 CPQ CPXM2 CR2 CRTAC1 CRYBB1 CRYZL1 CSPG4 CST3 CST6 CSTB CTHRC1 CTSD CTSH CTSL CTSZ CXCL16 CXCL5 CXCL8 CYTL1 DCTPP1 DDC DDT DEFA1B DKK3 DLK1 DNAJC6 DPP4 DPP7 DPT DTYMK ECHDC3 ECHS1 ECI2 EDIL3 EDN1 EFEMP1 EGFR EHBP1 EHD3 ELN ENG ENO3 ENPEP ENPP2 ENPP6 ENTPD5 ENTPD6 ENTR1 EPHB4 EPPK1 ESAM EXTL1 F7 FABP2 FABP6 FADD FAM20A FAM3C FAP FAS FBLN2 FBP1 FCAMR FCGR2A FCGR3B FCN2 FCRL1 FETUB FGFBP2 FSHB FSTL1 FUCA1 GALNT5 GAS6 GASK1A GATD3 GCLM GDF15 GGACT GGCT GGH GHRL GLO1 GLRX GM2A GMFG GNPDA1 GP1BA GP2 GPNMB GPR37 GRAP2 GRHPR GRK5 GRP GSTA1 GSTM4 GUSB GZMH HBZ HEBP1 HMOX1 HPSE HRC HS1BP3 HSBP1 HSDL2 HSPB1 HSPG2 HYAL1 HYOU1 ICAM1 ICAM2 ICAM3 ICAM5 IDO1 IGDCC4 IGFBP1 IGFBP3 IGFBP6 IGFBP7 IGFBPL1 IGHMBP2 IGSF21 IGSF8 IGSF9 IL18BP IL19 IL2RA IL33R IL6R IL6ST INPP5D ITGB2 ITGBL1 ITIH3 ITPA ITPR1 KHK KIT KLK3 KYAT1 LACTB2 LAMB1 LBP LCP1 LECT2 LEPR LGALS1 LGALS3 LILRA5 LILRA6 LILRB1 LILRB2 LILRB5 LIPF LMOD1 LONP1 LPL LRP11 LTBP2 M6PR MAMDC2 MAN1A2 MAN2B2 MANSC4 MARCO MCAM MCFD2 MECR MEGF11 MEGF9 MELTF MEP1B MET MFAP5 MMP7 MSMB MSTN MTR MUC2 MYDGF MYOM2 NADK NAGK NCAM1 NECTIN2 NFE2 NID1 NIT1 NIT2 NOS2 NOTCH1 NOTCH2 NOTCH3 NPC2 NPDC1 NPL NPPB NPTX2 NPTXR NRCAM NRP1 NT5C NTRK2 OLR1 OPLAH OSMR PACS2 PAG1 PAM PCDH17 PCOLCE PCSK9 PDCD6 PDGFRA PDGFRB PDIA4 PDZD2 PEAR1 PECR PGD PGLYRP1 PGLYRP4 PI3 PILRB PKD1 PKD2 PLA2G2A PLAT PLIN3 PLPBP PLTP PLXNB2 PM20D1 PMM2 PNMA1 POMC PON2 POSTN PRAP1 PRCP PRG2 PRG3 PRKD2 PROC PROCR PRRT3 PRSS2 PRSS27 PRTN3 PSAP PTGDS PTGR1 PTN PTPRB PTPRC PTPRS PTPRZ1 PYDC1 PYY QDPR QPCT RARRES2 RBPMS2 RECK REG1A REG1B REG3A REN RETN RILPL2 RNASE10 RNASE3 RNASET2 RNF149 ROBO4 ROR1 S100A11 S100P SBSN SCARF1 SCN4B SCPEP1 SCRG1 SDC1 SDC4 SEC31A SEL1L SELE SELP SEMA3F SEMA7A SERPINA11 SERPINA12 SERPINB5 SERPINE2 SFTPD SGSH SHISA5 SIGLEC7 SIGLEC8 SIRPA SLC4A1 SLITRK6 SLURP1 SNED1 SNX9 SORT1 SOST SPARCL1 SPESP1 SPINK8 SPON2 SPP1 SSC4D SSC5D ST6GAL1 STAB2 STK4 SUSD1 TALDO1 TCN2 TCTN3 TEF TFF3 TFRC TGFBI TGFBR3 TGM2 THBD THBS4 THOP1 THPO TIE1 TIMD4 TIMM10 TIMP2 TINAGL1 TMEM132A TNC TNFRSF10C TNFSF13B TNFSF8 TNN TOR1AIP1 TPK1 TPR TREH TSPAN15 TWF2 TYMP TYRO3 UBE2L6 UMOD UPB1 USP8 VAMP5 VASN VCAM1 VIT VSIG10L VSIR VSTM2L VWF WASF1 YOD1 ZP3

Column: bmjgast-12-1-s004.xlsx-SM26_ppp_SMR_cardiometabolic-Unnamed_2
Genes (488): AAMDC ACADSB ACAN ACOX1 ACP5 ACTA2 ACY1 ACY3 ADA2 ADAM15 ADAMTS13 ADAMTS16 ADAMTSL2 ADAMTSL4 ADAMTSL5 ADGRE5 ADH4 AGXT AHCY AHNAK AHNAK2 AIF1L ALCAM AMY2A AMY2B ANG ANGPTL1 ANGPTL3 ANPEP ANXA2 ANXA4 AOC3 APOBR ARB2A ARL2BP ART3 ASAH1 ASPN ASRGL1 AXL AZU1 B3GNT7 BCAT1 BGLAP BLMH BMP6 BOC BOLA2B BPIFA2 BPIFB1 BPIFB2 C1QTNF1 CA1 CA13 CA3 CA4 CA5A CANT1 CASP3 CBLIF CBS CCDC80 CCL14 CCL15 CCL16 CCL18 CCL27 CCL5 CCN3 CD14 CD163 CD2 CD209 CD248 CD2AP CD46 CD55 CD59 CD80 CDA CDH17 CDH2 CDH5 CDH6 CDHR5 CEACAM6 CEACAM8 CEBPB CELA2A CELA3A CEP112 CEP43 CES1 CGREF1 CHGA CHI3L1 CHIT1 CHL1 CHMP6 CHRDL2 CILP CLEC1A CLEC4M CLEC5A CLUL1 CNDP1 CNP CNTN1 COCH COL15A1 COL18A1 COL2A1 COL4A1 COMMD1 COMP COMT COQ7 CPA1 CPB1 CPQ CPXM2 CR2 CRTAC1 CRYBB1 CRYZL1 CSPG4 CST3 CST6 CSTB CTHRC1 CTSD CTSH CTSL CTSZ CXCL16 CXCL5 CXCL8 CYTL1 DCTPP1 DDC DDT DEFA1B DKK3 DLK1 DNAJC6 DPP4 DPP7 DPT DTYMK ECHDC3 ECHS1 ECI2 EDIL3 EDN1 EFEMP1 EGFR EHBP1 EHD3 ELN ENG ENO3 ENPEP ENPP2 ENPP6 ENTPD5 ENTPD6 ENTR1 EPHB4 EPPK1 ESAM EXTL1 F7 FABP2 FABP6 FADD FAM20A FAM3C FAP FAS FBLN2 FBP1 FCAMR FCGR2A FCGR3B FCN2 FCRL1 FETUB FGFBP2 FSHB FSTL1 FUCA1 GALNT5 GAS6 GASK1A GATD3 GCLM GDF15 GGACT GGCT GGH GHRL GLO1 GLRX GM2A GMFG GNPDA1 GP1BA GP2 GPNMB GPR37 GRAP2 GRHPR GRK5 GRP GSTA1 GSTM4 GUSB GZMH HBZ HEBP1 HMOX1 HPSE HRC HS1BP3 HSBP1 HSDL2 HSPB1 HSPG2 HYAL1 HYOU1 ICAM1 ICAM2 ICAM3 ICAM5 IDO1 IGDCC4 IGFBP1 IGFBP3 IGFBP6 IGFBP7 IGFBPL1 IGHMBP2 IGSF21 IGSF8 IGSF9 IL18BP IL19 IL2RA IL33R IL6R IL6ST INPP5D ITGB2 ITGBL1 ITIH3 ITPA ITPR1 KHK KIT KLK3 KYAT1 LACTB2 LAMB1 LBP LCP1 LECT2 LEPR LGALS1 LGALS3 LILRA3 LILRA5 LILRA6 LILRB1 LILRB2 LILRB5 LIPF LMOD1 LONP1 LPL LRP11 LTBP2 M6PR MAMDC2 MAN1A2 MAN2B2 MANSC4 MARCO MCAM MCFD2 MECR MEGF11 MEGF9 MELTF MEP1B MET MFAP5 MMP7 MSMB MSTN MTR MUC2 MYDGF MYOM2 NADK NAGK NCAM1 NECTIN2 NFE2 NID1 NIT1 NIT2 NOS2 NOTCH1 NOTCH2 NOTCH3 NPC2 NPDC1 NPL NPPB NPTX2 NPTXR NRCAM NRP1 NT5C NTRK2 OLR1 OPLAH OSMR PACS2 PAG1 PAM PCDH17 PCOLCE PCSK9 PDCD6 PDGFRA PDGFRB PDIA4 PDZD2 PEAR1 PECR PGD PGLYRP1 PGLYRP4 PI3 PILRB PKD1 PKD2 PLA2G2A PLAT PLIN3 PLPBP PLTP PLXNB2 PM20D1 PMM2 PNMA1 POMC PON2 POSTN PRAP1 PRCP PRG2 PRG3 PRKD2 PROC PROCR PRRT3 PRSS2 PRSS27 PRTN3 PSAP PTGDS PTGR1 PTN PTPRB PTPRC PTPRS PTPRZ1 PYDC1 PYY QDPR QPCT RARRES2 RBPMS2 RECK REG1A REG1B REG3A REN RETN RILPL2 RNASE10 RNASE3 RNASET2 RNF149 ROBO4 ROR1 S100A11 S100P SBSN SCARF1 SCN4B SCPEP1 SCRG1 SDC1 SDC4 SEC31A SEL1L SELE SELP SEMA3F SEMA7A SERPINA11 SERPINA12 SERPINB5 SERPINE2 SFTPD SGSH SHISA5 SIGLEC7 SIGLEC8 SIRPA SLC4A1 SLITRK6 SLURP1 SNED1 SNX9 SORT1 SOST SPARCL1 SPESP1 SPINK8 SPON2 SPP1 SSC4D SSC5D ST6GAL1 STAB2 STK4 SUSD1 TALDO1 TCN2 TCTN3 TEF TFF3 TFRC TGFBI TGFBR3 TGM2 THBD THBS4 THOP1 THPO TIE1 TIMD4 TIMM10 TIMP2 TINAGL1 TMEM132A TNC TNFRSF10C TNFSF13B TNFSF8 TNN TOR1AIP1 TPK1 TPR TREH TSPAN15 TWF2 TYMP TYRO3 UBE2L6 UMOD UPB1 USP8 VAMP5 VASN VCAM1 VIT VSIG10L VSIR VSTM2L VWF WASF1 YOD1 ZP3

Column: bmjgast-12-1-s004.xlsx-SM27_ppp_SMR_inflammation-Supplementary_material_27_UKB-PPP_proteome-wide_SMR_results_proteins_within_Inflammation_category
Genes (494): A1BG ABO ACE ACHE ACP1 ACYP1 ADA ADAM12 ADAM23 ADAMTS4 ADD1 ADGRD1 ADGRE2 ADIPOQ AFAP1 AFM AGRN AGT AHSG AKR7L ALDH3A1 AMN AMY1B ANGPT1 ANGPTL2 ANGPTL4 ANKMY2 ANXA11 AOC1 APCS APOA1 APOA2 APOA4 APOC1 APOD APOE APOF APOL1 APPL2 ARHGAP45 ASGR2 ATP5IF1 ATRN AXIN1 B4GALT1 BANK1 BCHE BCL2L15 BID BMP10 BMPER BSG BTD BTN2A1 BTN3A2 C1QA C1QL2 C1QTNF5 C1QTNF9 C1R C1RL C1S C1orf56 C3 C5 C6orf58 C7 C8B C9 CACYBP CASP9 CAT CCL11 CCL13 CCL17 CCL20 CCL21 CCL22 CCL23 CCL24 CCL25 CCL26 CCL28 CCL3 CCL4 CCL7 CCN2 CD160 CD200 CD200R1 CD22 CD226 CD244 CD276 CD300A CD36 CD4 CD40 CD48 CD58 CD5L CD6 CD7 CD70 CD72 CD79B CD83 CD84 CDON CEACAM21 CELSR2 CEMIP2 CFD CFH CFHR2 CFHR4 CFHR5 CFI CGB8 CHAD CKAP4 CKMT1B CLEC12A CLEC3B CLEC4A CLEC4C CLEC4D CLEC4G CLEC7A CLIP2 CLSTN2 CLU CNTNAP2 COL5A1 COL9A1 COLEC12 CPA4 CPB2 CPOX CR1 CRELD1 CRELD2 CRHBP CRIM1 CRISP3 CSF1 CSF1R CSF2RB CSF3 CSF3R CST1 CST7 CTBS CTRC CTSC CTSE CTSO CXADR CXCL1 CXCL10 CXCL12 CXCL14 CXCL17 CXCL6 CXCL8 CXCL9 DAPK2 DAPP1 DBH DCTD DNAJB6 DNER DNPH1 DPP10 DTD1 ECM1 EDAR EGF EGLN1 ENAH ENPP5 ENPP7 EPHA1 EPHA4 EPO ERBB3 ERMAP ESM1 EVI5 F10 F11 F12 F13B F2R FABP9 FASLG FCAR FCN1 FCRL2 FCRL3 FCRL6 FGA FGF2 FGF5 FGFR4 FGL1 FIS1 FKBP1B FN1 FOXO1 FST FSTL3 FUOM FXYD5 GAL GALNT3 GBP2 GC GCHFR GHR GIMAP7 GIT1 GLRX5 GMPR GMPR2 GNPDA2 GP5 GSN GZMA GZMB HCLS1 HEG1 HEXIM1 HGF HGFAC HMCN2 HPCAL1 HRG ICAM4 IDO1 IFNGR1 IFNLR1 IL10 IL10RA IL10RB IL12B IL12RB1 IL15RA IL16 IL17C IL17D IL17F IL17RB IL18 IL18R1 IL1R2 IL1RN IL20RB IL22RA1 IL31RA IL32 IL36G IL36R IL4R IL5RA IL7 INHBB INSR ISM1 ITGA11 ITGA2 ITGA6 ITGAL ITGB6 ITIH1 ITIH4 JAM3 KLK7 KLKB1 KLRB1 KLRD1 KLRF1 KRT19 KYNU LAIR1 LAMA4 LAMP3 LATS1 LCAT LGALS3BP LGALS4 LGALS9 LGMN LHPP LIFR LILRB4 LMOD1 LPA LRG1 LRIG3 LRRN1 LSP1 LTBR LY6D LY75 LY9 LYVE1 LZTFL1 MAPK9 MATN2 MBL2 MCEMP1 MDH1 MEGF10 MEPE MERTK MFAP4 MGLL MGMT MILR1 MMP1 MMP10 MOCS2 MRC1 MST1 MXRA8 MYOM3 NAGA NAGPA NCF2 NCR1 NELL2 NEXN NFASC NFATC1 NHERF1 NHLRC3 NME3 NPHS1 NT5C3A NTF3 NUB1 NUMB NXPH3 OLFM4 OMD ORM1 OSCAR PADI2 PAPPA PARP1 PCBD1 PCDH1 PDE5A PDIA3 PDZK1 PENK PEPD PER3 PF4 PGF PGLYRP2 PHYKPL PI16 PIK3AP1 PINLYP PKLR PLA2G4A PLAUR PLG PLXNA4 PNLIPRP2 PON1 PON3 PPL PRDX2 PRDX5 PRELP PRKAB1 PRKG1 PROK1 PRR4 PRSS22 PRSS8 PSMG4 PSTPIP2 PTGES2 PTH1R PTX3 PZP QSOX1 RABEP1 RABGAP1L RALB REG4 RIDA RLN2 RNASE1 RNASE4 RNASE6 ROBO1 RPA2 S100A13 SAA4 SAMD9L SCG3 SCGB1A1 SCGB3A1 SCGB3A2 SCRN1 SDK2 SELENOP SELL SELPLG SEMA6C SERPINA1 SERPINA3 SERPINA4 SERPINA5 SERPINA6 SERPINB8 SERPINF1 SERPINF2 SERPING1 SERPINI1 SFRP4 SHBG SHMT1 SIGLEC1 SIGLEC10 SIRPB1 SLAMF1 SLAMF7 SLC39A5 SLITRK1 SMOC2 SMPDL3A SNX15 SOD3 SPINK2 SPINK4 SPINT2 SPON1 SPRY2 ST13 STAT2 STX7 STX8 SULT2A1 SUMF1 SUSD5 TBCA TCN1 TF TFF2 TGFA TGFB1 TGOLN2 THSD1 TIMP3 TLR1 TLR3 TLR4 TNFAIP8 TNFRSF11A TNFRSF11B TNFRSF13B TNFRSF13C TNFRSF14 TNFRSF17 TNFRSF4 TNFSF10 TNFSF11 TNFSF12 TNFSF13 TOP2B TP53I3 TPP1 TPSAB1 TREM2 TRIM5 TSPYL1 TTR TXN UNC5D UROD VAMP8 VEGFA VEGFB VNN1 VTI1A WFIKKN2 WNT9A ZBP1

Column: bmjgast-12-1-s004.xlsx-SM27_ppp_SMR_inflammation-Unnamed_2
Genes (495): A1BG ABO ACE ACHE ACP1 ACYP1 ADA ADAM12 ADAM23 ADAMTS4 ADD1 ADGRD1 ADGRE2 ADIPOQ AFAP1 AFM AGRN AGT AHSG AKR7L ALDH3A1 AMN AMY1B ANGPT1 ANGPTL2 ANGPTL4 ANKMY2 ANXA11 AOC1 APCS APOA1 APOA2 APOA4 APOC1 APOD APOE APOF APOL1 APPL2 ARHGAP45 ASGR2 ATP5IF1 ATRN AXIN1 B4GALT1 BANK1 BCHE BCL2L15 BID BMP10 BMPER BSG BTD BTN2A1 BTN3A2 C1QA C1QL2 C1QTNF5 C1QTNF9 C1R C1RL C1S C1orf56 C3 C5 C6orf58 C7 C8B C9 CACYBP CASP9 CAT CCL11 CCL13 CCL17 CCL20 CCL21 CCL22 CCL23 CCL24 CCL25 CCL26 CCL28 CCL3 CCL4 CCL7 CCN2 CD160 CD200 CD200R1 CD22 CD226 CD244 CD276 CD300A CD36 CD4 CD40 CD48 CD58 CD5L CD6 CD7 CD70 CD72 CD79B CD83 CD84 CDON CEACAM21 CELSR2 CEMIP2 CFD CFH CFHR2 CFHR4 CFHR5 CFI CGB8 CHAD CKAP4 CKMT1B CLEC12A CLEC3B CLEC4A CLEC4C CLEC4D CLEC4G CLEC7A CLIP2 CLSTN2 CLU CNTNAP2 COL5A1 COL9A1 COLEC12 CPA4 CPB2 CPOX CR1 CRELD1 CRELD2 CRHBP CRIM1 CRISP3 CSF1 CSF1R CSF2RB CSF3 CSF3R CST1 CST7 CTBS CTRC CTSC CTSE CTSO CXADR CXCL1 CXCL10 CXCL12 CXCL14 CXCL17 CXCL6 CXCL8 CXCL9 DAPK2 DAPP1 DBH DCTD DNAJB6 DNER DNPH1 DPP10 DTD1 ECM1 EDAR EGF EGLN1 ENAH ENPP5 ENPP7 EPHA1 EPHA4 EPO ERBB3 ERMAP ESM1 EVI5 F10 F11 F12 F13B F2R FABP9 FASLG FCAR FCN1 FCRL2 FCRL3 FCRL6 FGA FGF2 FGF5 FGFR4 FGL1 FIS1 FKBP1B FN1 FOXO1 FST FSTL3 FUOM FXYD5 GAL GALNT3 GBP2 GC GCHFR GHR GIMAP7 GIT1 GLRX5 GMPR GMPR2 GNPDA2 GP5 GSN GZMA GZMB HCLS1 HEG1 HEXIM1 HGF HGFAC HMCN2 HPCAL1 HRG ICAM4 IDO1 IFNGR1 IFNLR1 IL10 IL10RA IL10RB IL12B IL12RB1 IL15RA IL16 IL17C IL17D IL17F IL17RB IL18 IL18R1 IL1R2 IL1RN IL20RB IL22RA1 IL31RA IL32 IL36G IL36R IL4R IL5RA IL7 INHBB INSR ISM1 ITGA11 ITGA2 ITGA6 ITGAL ITGB6 ITIH1 ITIH4 JAM3 KLK7 KLKB1 KLRB1 KLRD1 KLRF1 KRT19 KYNU LAIR1 LAMA4 LAMP3 LATS1 LCAT LGALS3BP LGALS4 LGALS9 LGMN LHPP LIFR LILRB4 LMOD1 LPA LRG1 LRIG3 LRRN1 LSP1 LTBR LY6D LY75 LY9 LYVE1 LZTFL1 MAPK9 MATN2 MBL2 MCEMP1 MDH1 MEGF10 MEPE MERTK MFAP4 MGLL MGMT MILR1 MMP1 MMP10 MOCS2 MRC1 MST1 MXRA8 MYOM3 NAGA NAGPA NCF2 NCR1 NELL2 NEXN NFASC NFATC1 NHERF1 NHLRC3 NME3 NPHS1 NT5C3A NTF3 NUB1 NUMB NXPH3 OLFM4 OMD ORM1 OSCAR PADI2 PAPPA PARP1 PAXX PCBD1 PCDH1 PDE5A PDIA3 PDZK1 PENK PEPD PER3 PF4 PGF PGLYRP2 PHYKPL PI16 PIK3AP1 PINLYP PKLR PLA2G4A PLAUR PLG PLXNA4 PNLIPRP2 PON1 PON3 PPL PRDX2 PRDX5 PRELP PRKAB1 PRKG1 PROK1 PRR4 PRSS22 PRSS8 PSMG4 PSTPIP2 PTGES2 PTH1R PTX3 PZP QSOX1 RABEP1 RABGAP1L RALB REG4 RIDA RLN2 RNASE1 RNASE4 RNASE6 ROBO1 RPA2 S100A13 SAA4 SAMD9L SCG3 SCGB1A1 SCGB3A1 SCGB3A2 SCRN1 SDK2 SELENOP SELL SELPLG SEMA6C SERPINA1 SERPINA3 SERPINA4 SERPINA5 SERPINA6 SERPINB8 SERPINF1 SERPINF2 SERPING1 SERPINI1 SFRP4 SHBG SHMT1 SIGLEC1 SIGLEC10 SIRPB1 SLAMF1 SLAMF7 SLC39A5 SLITRK1 SMOC2 SMPDL3A SNX15 SOD3 SPINK2 SPINK4 SPINT2 SPON1 SPRY2 ST13 STAT2 STX7 STX8 SULT2A1 SUMF1 SUSD5 TBCA TCN1 TF TFF2 TGFA TGFB1 TGOLN2 THSD1 TIMP3 TLR1 TLR3 TLR4 TNFAIP8 TNFRSF11A TNFRSF11B TNFRSF13B TNFRSF13C TNFRSF14 TNFRSF17 TNFRSF4 TNFSF10 TNFSF11 TNFSF12 TNFSF13 TOP2B TP53I3 TPP1 TPSAB1 TREM2 TRIM5 TSPYL1 TTR TXN UNC5D UROD VAMP8 VEGFA VEGFB VNN1 VTI1A WFIKKN2 WNT9A ZBP1

Column: bmjgast-12-1-s004.xlsx-SM28_ppp_SMR_neurology-Supplementary_material_28_UKB-PPP_proteome-wide_SMR_results_proteins_within_Neurology_category
Genes (379): ABHD14B ACVRL1 ADAM22 ADAM8 ADGRB3 AFP AGR2 AHSP ALDH1A1 ALDH5A1 AMPD3 ANXA3 ANXA5 APOH APP APRT ARFIP1 ARHGEF10 ARHGEF5 ARSA ART5 ASAH2 ASGR1 ASPSCR1 ATXN10 ATXN2L ATXN3 B4GAT1 BACC1 BAG3 BCAM BCAN BIN2 BLVRB BRSK2 BST1 BST2 C1QTNF6 C2orf69 CA2 CA6 CACNB3 CALCA CALCB CAPS CARHSP1 CASP1 CASP10 CASP7 CC2D1A CCDC50 CCL19 CCL2 CCN5 CCS CD109 CD164 CD164L2 CD177 CD274 CD300C CD300LG CD34 CD74 CDCP1 CDH15 CDH23 CDH3 CDHR1 CHCHD10 CHGB CHLSN CHMP1A CIT CLEC10A CLEC11A CLEC14A CLEC1B CLGN CLIC5 CLPS CLSTN3 CNTN3 CNTN4 CNTN5 COL28A1 CPA2 CPM CPPED1 CRIP2 CRIPTO CRTAM CRYGD CRYM CST5 CTRB1 CTSS CX3CL1 CXCL11 CXCL13 CXCL8 DBI DCC DDHD2 DGCR6 DHRS4L2 DKK1 DKK4 DNAJA4 DNAJC21 DNMBP DNPEP DPEP1 DRAXIN DSC2 DSCAM DSG2 DUSP29 DYNLT1 ECE1 EFHD1 EFNA1 EIF4G3 ENO2 EPHB6 ERC2 EREG ESYT2 F11R FABP5 FARSA FBN2 FCER1A FCER2 FCRL5 FGFBP3 FGR FHIT FKBP5 FLRT2 FNDC1 FOLR2 FRZB FTCD FUT5 FUT8 GART GBP1 GBP4 GDNF GFRAL GGT1 GGT5 GIPC2 GLB1 GLT8D2 GNAS GNLY GOLGA3 GP6 GPC5 GRIK2 GRN GSTP1 GSTT2B GUCA2A HAVCR2 HDGFL2 HIP1R HMOX2 HNMT HSD17B14 IDI2 IDO1 IFNGR2 IGF2R IL17RA IL1R1 IL1RAP IL34 IL7R IMPA1 INHBC IPCEF1 ISLR2 ITGA5 ITGAM JAM2 KEL KIAA0319 KIRREL2 KLB KLRK1 KRT5 LAIR2 LAYN LCN15 LDLRAP1 LGALS8 LIF LILRA2 LMNB2 LMOD1 LPO LRPAP1 LRRC38 LRTM2 LXN LY96 MAD1L1 MAP2 MAP4K5 MASP1 MATN3 MCEE MDGA1 MFGE8 MICALL2 MIF MINK1 MMP13 MMP3 MMP8 MMP9 MPO MRI1 MSR1 MTHFD2 MUC13 MYOC NAA80 NAAA NAPRT NCAM2 NCAN NEO1 NID2 NMNAT1 NOMO1 NOS1 NPTX1 NRP2 NSFL1C NTRK3 NUDT5 OBP2B OCLN ODAM OGN OMP OSTN OTOA OXT PADI4 PAEP PALM2AKAP2 PAMR1 PARK7 PBLD PCBP2 PCDH12 PDCD5 PECAM1 PHACTR2 PIBF1 PIGR PIK3IP1 PILRA PLA2G10 PLA2G7 PLAU PLB1 PLCB2 PLXDC2 PNLIPRP1 PPCDC PPP1R14A PPP1R14D PRND PRSS53 PRTFDC1 PSG1 PSME1 PSME2 PTPRN2 PTS PVR PXN RBKS RBM17 RBP1 REEP4 RELT RGMA RGMB RHOC RNASEH2A ROBO2 RSPO1 RTN4IP1 RWDD1 S100A14 S100A16 SAXO6 SCARA5 SCARB2 SCARF2 SCT SEMA4D SERPINB1 SERPINB6 SERPINB9 SETMAR SFRP1 SH3GLB2 SKAP1 SLA2 SLC16A1 SLC27A4 SLC39A14 SMPD1 SNAP25 SNCG SORBS1 SPAG1 SPINK1 SPINK5 SPINT1 SPRR3 SPTLC1 STC1 STC2 SULT1A1 SUSD2 SV2A TBC1D17 TBCC TCL1A TDRKH TEX101 TFF1 THBS2 THY1 TIMP4 TMEM25 TMPRSS11D TMPRSS5 TMSB10 TNFRSF10A TNFRSF10B TNFRSF1B TNFRSF21 TNFRSF6B TNFRSF8 TNFRSF9 TNFSF14 TNR TPPP3 TPSD1 TREML2 TST TTF2 TXNDC5 ULBP2 UROS USP28 VAV3 VCAN VGF VSNL1 VSTM1 VWC2 VWC2L WARS1 WASF3 WASHC3 WFIKKN1 WWP2 YAP1
